Paper: PMC4216375
Source: Rummagene, which extracts columns of genes from supplementary tables. Genes are given as human symbols even where the study used another organism, and not in the table's order.

Column: 12967_2014_Article_299.nxml--Unnamed_0
Caption: genes had CNV, including both copy number amplifications and losses. These genes included CCND1 (8**3**)  The frequency CNV in 37 SDCs by NanoString nCounter analysisAURKACCND1CCNE1CDK4CDK6CDKN1ACDKN2AEGFRERBB2ERBB3FGFR1FGFR2IGF1RKLF5KRASMDM2METMITFMYCPIK3CATNIK
Genes (21): FGFR1, AURKA, CDKN1A, FGFR2, MET, CDK4, PIK3CA, ERBB2, TNIK, KRAS, KLF5, CDK6, MYC, MDM2, CCND1, CDKN2A, EGFR, MITF, CCNE1, IGF1R, ERBB3
